Source: Rummagene, which extracts columns of genes from supplementary tables. Genes are given as human symbols even where the study used another organism, and not in the table's order.

Genes (10): ABCG5, ABCG8, APOB, APOE, CYP27A1, DHCR24, LDLR, NPC1L1, PCSK9, SORT1
Column: 41598_2021_Article_99961.nxml--Diagnosis
Caption: During the FH ALERT project 9**3**  Genetic findings in 26 samples obtained from FH ALERTVariants most likely not relevant to hypercholesterolemiaPossibly relevant to hypercholesterolemiaGenetic HCAPOEABCG5DHCR24PCSK 9ABCG8SORT1CYP27A1APOBNPC1L1Familial hypercholesterolemiaHet FHPCSK9LDLR

Paper: PMC8516913
